Paper: PMC10219652
Source: Rummagene, which extracts columns of genes from supplementary tables. Genes are given as human symbols even where the study used another organism, and not in the table's order.

Column: elife-84396-supp1.xlsx-RT_Primer_sequences-RT_Primer_sequences
Genes (5): SNX4, BSG, SNX6, SNX32, SNX1
